Gene lists read by software from the paper's tables and supplementary files (Rummagene). Names were converted to human gene symbols, whatever the organism studied; row order is not kept.

Genes (5): CPA3 GAPDH HBA2 POSTN UTY
Column: v1.xml-TABLE_1-Genes

Paper: PMC13538276
